Paper: PMC7371429
Gene lists read by software from the paper's tables and supplementary files (Rummagene). Names were converted to human gene symbols, whatever the organism studied; row order is not kept.

Column: elife-53600-supp2.xlsx-annotated_MEIS1_in_B13ko-M1-Nearest_Ensembl
Caption: only 2048 peaks that were annotated to 1617 unique gene targets (Figure 5A and **Supplementary file 2**)  MEIS1 ChIP-seq peaks and annotation in CWR22Rv1 HOXB13ko-LV-MEIS1, Related to Figure 5.Peaks identified by MACS2 in HOXB13ko-LV-MEIS1ChIP-seq samples vs. input DNA were annotated to the nearest transcription start site (TSS) using HOMER
Genes (1155): ABTB3, TBX3, COPS7A, SRRM3, SCGB1C2, RBM34, TECRL, C21orf91, ZNF804A, SEH1L, OR2V1, HES7, MRPL3, PPA2, DCAF8, KLK3, SPATA31D1, FAAH, CLTCL1, XRN1, EHMT1, BHLHE41, TRIM36, DBF4, KIF26B, HJV, HOXA6, KBTBD7, ACSL3, RAB3A, POLD3, RNF212, CCDC90B, C1orf159, AGTR1, PEX7, BANK1, AP1M1, CCNL1, PRMT2, FCGR2A, DGKH, CARS2, ZNF333, KMT5B, CHD6, SFT2D2, LY6K, IQUB, TACR1, PCNX1, ZNF92, BOLA1, ANHX, FCRLB, KCNJ18, SRD5A2, ZG16B, COMMD5, MEST, KCNH2, GK5, CYP2F1, DIABLO, SLC35D1, MRPL24, NR1H2, SURF6, ADRB3, EIF3K, SLC16A7, ATOH7, PPP1R12A, BMPER, WDR24, ZNF221, ZNF436, ZNF510, TAF7, SLC39A1, ODF2L, ALOX5AP, CKLF, RUVBL1, NTRK1, ARID1A, RFC3, ZNF268, ETAA1, FDPS, ATF7IP, HPSE2, PRMT8, CCDC85C, HERC6, KPNA2, TSFM, ALKBH2, DEGS2, BTBD8, EDEM3, CBY3, PTMA, PPM1H, RHOT1, SEMA6A, TSKU, VPS51, ROPN1B, FAM161A, CLDN12, ADGRL1, FOXP1, ZWINT, CCDC177, ANKRD62, C14orf93, NDFIP2, PRSS22, B3GALNT1, CHST3, PSD, UQCC4, XRCC2, DDX59, MATK, KDM3A, RAB37, PEX1, SFSWAP, TIMMDC1, MILR1, MAP2K3, ZNF708, B4GALNT3, KLHL24, DCBLD2, GSK3B, ZNF669, NUDT12, ILDR1, ZNF670, SAP25, HOXA7, MIA3, LRP3, OSGIN1, ZNF562, LIPG, HNF4G, GUCY1A2, GAS2L3, NUFIP1, C1QTNF12, RXRA, SLC44A5, ANO3, RGS21, TAS1R3, ZBTB11, SYTL1, ZFP36, ESRRG, SLC16A10, MLXIP, PSAP, PARP14, TBC1D19, STEAP1B, TRIM55, ZNF695, HOXA9, ZNF77, RNF187, NBPF14, ERI1, EOMES, ALDOA, EFCC1, ZNF395, ZBED8L, GSTP1, TRIM7, CACNA1E, WNT11, DPM3, WDR36, H2AC20, SNTG1, LRATD1, GUK1, ZCCHC7, RNF182, NPM1, C19orf53, INSM1, PLLP, BSDC1, IZUMO3, H4C15, PGRMC2, UHRF2, PFKFB2, MKLN1, OR1F1, C2CD5, EBLN1, NOP53, POLE4, CYCS, BDH1, NHLRC1, TMEM248, NABP2, ATF7IP2, NNMT, CRCP, IFNGR2, RIMBP3B, THAP12, SYT2, FGFRL1, HOPX, KCNF1, RASSF3, ADGRL4, EHF, ACAD9, NPAS4, TRIM8, NWD2, PPIAL4F, SPHK2, DUSP29, ISY1, CLDN4, TUBB8, MPZL1, SYPL2, CCNJ, HTR3B, SACK1A, TOMM70, MAP3K11, RPL39L, TSKS, CYTL1, PIK3CB, MEIOC, SPAG16, ALG12, DENND5B, ROR2, DRAXIN, SLC25A24, LASP1, EFNA3, STK31, SPATA45, ABCG2, FBXL4, TOP3B, ZNF595, ZNF707, IPMK, ZPBP, GSPT1, POGK, CALCOCO1, TLE2, KAT7, KCNC3, SPOP, DNAH14, GABARAPL1, PCYT1A, ARHGAP45, FCGR3A, CCDC149, SGF29, PISD, ARRDC3, FAM117B, GJD3, BEND3, ZNF799, ZNF627, NT5C3A, TMTC2, RFX7, MBLAC2, HTR1F, UCHL5, UBE2I, MORN3, GPR84, MYG1, FAM133B, ADAMTSL5, HFM1, STXBP5L, NAALADL2, PROS1, TTYH2, WDR45B, LOC102724652, POU3F2, ZNF12, NOL4, CENPS-CORT, PODXL2, ZNF112, SMYD3, SPACDR, GZMM, H2BC21, CCL24, COXFA4L2, MDM4, LBH, GALNT9, DUSP4, RFT1, POC1B, CITED2, MTMR9, ZNF473, NBPF15, FKTN, MVK, CAPN2, PGBD2, TMEM229B, POLE2, GALT, AMN1, ABHD2, COQ8A, GHR, CNTN1, TOR1AIP1, SIRAL1, TUG1, RERE, KHDRBS2, DYSF, RHOH, CPT2, LRMDA, CEP295, SUMO2, CEP41, DSC1, FAM153A, IKZF3, NOTCH2NLA, MFSD1, STX16, FAM229A, PLCXD1, RNF103, SPINDOC, TMEM126B, STRN, BOLA3, UBAC2, TFDP1, FAM193B, NOS3, UNC13B, PAX4, LTBP2, ZNF786, SEM1, ZNF180, SETDB1, TRAPPC2L, PCLO, HMGN4, SLC19A2, GCHFR, AHCTF1, FEZF1, ANKRD50, RIMBP3, PLXDC1, BRD1, CNGA3, FCMR, NSUN5, CENPF, NBPF20, SMCO1, PIRT, EPHB1, THEM4, CD2, PEX5, TMEM41A, DDX60, ITPR2, TEX14, XXYLT1, CDIP1, ATP5MF, H3C13, COX16, BTN3A2, EIF2B3, CCR10, DUSP6, COA6, CISD2, FLRT2, IL17REL, RBBP8NL, PARD6G, KCTD2, CWC22, EIF4A2, FRMD4B, DBNDD2, CMAS, RGS12, FGL2, GNG4, TSTD1, PSMD11, EXD1, ASCC2, DEPP1, NTN4, CBS, PABPC4L, GLCCI1, CNIH1, ZNF354C, PER3, ZNF804B, ZFP30, ZNF746, HSPE1, PAK2, NDUFS3, MGA, POM121L2, TMPRSS12, NRIP1, TPCN1, NOTCH2, NLGN1, UGT8, PLEKHG4B, TXNL4A, SAMD13, TMEM80, COX6A1, SCAND1, ZNF687, TACR3, MECOM, LRCOL1, PEX5L, ALG3, RNF2, PRKAR1B, FOXP2, TRHR, INSR, LRRC27, NCOA7, QSOX1, CEP83, MYT1L, TMEM130, SNRPE, MTERF1, ULBP1, PSMD6, ZNF564, PDE4D, DUX4, GABARAP, GPR27, NPPC, INPP4B, CDC73, ATL3, SSR3, RASAL1, GBE1, RTTN, B3GNT5, CCL28, MAP4K3, ATXN7L1, BCL6, BICD1, ZNF837, TMEM243, ILF2, NPRL2, LUC7L3, SDR9C7, TIPRL, GPD1L, ARL4A, CCNY, RAD52, TUBA1A, ATP2A1, ACP6, PRR15, B4GALNT1, LYPD8, OR2B2, ZMAT3, FHIP1A, GABPB2, FBXW11, PIAS1, FBN2, WDR74, TJP3, KCNJ9, FBXO34, METTL25B, FUCA2, RGL1, BCAR3, METTL26, MNT, C10orf88, BIRC5, ZNF331, FUT8, HSD17B12, ATG101, MED4, ACTL8, ERC1, RPP25, ZNF174, ARL6, MIPOL1, SLC33A1, SULF1, TTLL1, ZNF26, EDAR, CNTNAP2, TMEM106C, UBC, ERVMER34-1, STK38L, SMARCC2, ETFBKMT, PTGER4, FAM3C, ARMH3, TMEM216, LRTM2, TMEM242, CFHR3, IPO8, GNGT2, SPEN, COL6A3, NKX2-3, OPA1, USP30, LCN8, BOD1, SLC6A3, AP2S1, RTN2, ACBD6, ABCB8, EXO5, CHRNA9, ING4, SNX19, DCT, PXN, DHX40, POMK, STT3B, RASD2, CASZ1, PRDM1, RFLNB, ZSCAN25, VDR, IGF1, ARF1, CUX1, COMMD2, BBOX1, TRIM2, SIM1, PCBP2, LRBA, ATP5F1B, CIZ1, EIF2D, ARHGAP31, NOC3L, SMARCD2, KMT2A, TOB1, SV2C, GTF3C5, MEX3B, UCHL1, AKAP6, MRPL36, PAFAH2, PLN, ZNF140, TOMM22, WDR53, ATR, FOXK2, PTBP3, DMRT3, TTC8, MLLT1, MTHFD1L, C9orf43, SMC1B, ACTL7B, DRC8, HIF3A, ESYT3, ECE1, CYB5R4, ADSS2, IER3IP1, LPCAT1, ATP8B2, C12orf57, GALR2, TFAP2A, RPS13, MCMDC2, RAI14, SEMA6D, PRKD1, ZNF143, RPL6, HCN1, MYL5, TRAPPC8, MYBPC3, AEBP2, ACOT13, FRMD1, CREBL2, KLF9, KCTD10, FOSL2, COL21A1, TMEM101, TUT7, GSR, SERP1, WDPCP, ZNF594, STOM, SDHAF3, DOCK1, TMEM89, ZFP36L1, HAPLN2, STARD3NL, ZNF728, EDF1, OTOL1, RANBP17, ANKRD7, ZNF280D, HEATR5A, CALD1, NEK7, SUSD5, SAXO5, CLIC3, NKX2-2, TBCE, OPRD1, ATG5, NBPF9, NPL, ZNF75A, KIAA1549, GLI1, RAP1GAP, AIP, WWTR1, ZW10, UNC5C, SGMS2, MALSU1, THAP5, OR4D9, KCNN2, CYB561A3, CHIT1, EEF2K, SUGCT, RCOR3, TRIP4, C1orf21, SHH, KCND2, BRF2, ADAR, CYP2R1, UCKL1, RGS5, UBE3D, ATF1, SHF, LAG3, SEC14L1, ASNS, FBN1, SEMA3D, SCGB2A1, ZNF341, RRP1, KHSRP, SYT4, ASIC3, SDR42E1, NRF1, ZNF407, ZFR2, CBLN2, ZFP64, RGS16, RPS7, FOXL3, GPC5, UNK, MOV10L1, FAM111A, GPR37, ACOD1, CLPB, MBNL1, CNIH3, DLG2, MEF2D, F13B, ZNF184, GALR1, USP40, CHRM3, HSPA6, CDK13, ARSA, MORF4L1, ZBTB45, COA7, CHRM2, PLA2G1B, HSPB6, RALYL, RPS20, GADD45G, CCDC126, TGFB2, TSPYL2, DERA, ZNF556, DESI2, SLC22A31, SNX32, KITLG, KCTD1, SRP9, RTL10, YJU2B, LEMD3, NOSIP, ZNF384, ACVR2B, WFIKKN1, IMPG2, PMVK, NUP37, PDE8A, TIA1, XKR9, ACO1, UBE2L3, CARTPT, CTNND2, CDYL2, H3C15, PLA2G4F, HHIPL2, SCGB1C1, GRM3, KRR1, AAAS, ALG10B, NOP10, NEXMIF, KCNMA1, MAML3, ATAD2, MTF2, ARHGAP6, RIIAD1, CYP51A1, B4GALNT4, WDFY2, SNTB1, NDUFS7, SLC8A2, MICALL2, VTA1, EVX2, CLIP4, ZNF763, ADGRL2, HDHD5, SIX5, SEC23A, CLTC, MAF, H2AC21, TOMM20, ZNF730, KLHL1, TSPAN5, ZKSCAN1, BRSK2, TOMM40, PLPP2, H4C8, HNRNPU, HPCAL1, COBL, CIT, P2RY1, ZNF8, CTNNA3, MED23, RGS14, SEMA3A, DLL3, CIART, FBXL13, TAFA2, MYH11, CHD9, TXNRD1, FOSB, ZFP90, MAX, TIMM17A, EIF4E, LIMCH1, EEF1A1, MUC12, ALG10, DSTYK, PSMD14, LTB4R, RNF6, LUC7L2, H2BC26, ELOVL3, KLHL31, PSMD8, IGSF8, H2BC13, MAFB, COXFA4, IGFBP3, EEIG1, EIF5A2, GPRIN1, L3HYPDH, FAM227B, NINJ2, TFAP2B, EPYC, BMP6, HSD17B6, DNM3, CRBN, SPON1, AGBL5, SLC47A1, PDC, BUD31, FGF9, TUBA1B, FGD3, OMA1, KLK15, H3C14, OSBPL10, RC3H2, ZCCHC4, PHIP, FBRSL1, HPSE, NINL, OXR1, ZFYVE27, BRINP3, DDX56, KCNK9, WWOX, TCHH, SERPINF2, TSPO, ZNF3, GET4, TARBP2, PRCC, STAG3, FZD6, POLR3E, AP3M2, CWH43, ACOT2, ALOXE3, TLE3, VPS37B, MAPKAP1, RFC1, GTF3C3, CNST, ZC3H11A, ZFP3, SLCO5A1, CEP72, SHC4, ZMIZ2, C8orf33, TMEM79, EVX1, RNASE12, SEC11C, PPIAL4G, ALCAM, SCAF11, OR6S1, H4C14, LOC389831, TMEM70, LIG1, FOXN4, BCAS4, ROBO1, TSSC4, CHCHD3, KLHL20, PRMT2IP, TULP3, NDUFA12, NUDCD3, MIS18BP1, TCERG1, ATP5MJ, TMED1, CDH7, GALNT2, HYLS1, PDE4A, NFIX, DCAF4L2, SIAH3, SH2D3C, HLTF, SRPK1, KRT8, IL36B, LMNB1, TRIM24, TGFB1I1, MRPL51, CDK18, ALDH1L1, RPS26, SLC9A1, ID1, ZNF208, SERINC2, RUBCNL, SIX1, RPS6KC1, CHCT1, TRIM44, SLC7A6OS, CNBD1, ALKBH3, LGR5, SPINK14, PRSS16, ATG10, PCDHGC3, CCND1, PPP6R3, EMB, ARK2C, RNF130, FOXK1, DCUN1D4, FAM111B, KLHL12, KCP, MGST3, PLEKHM3, CUL4A, TRIM59, GBA1, BCL2, MUC20, PI4K2B, CEBPD, TMEM222, LDHD, KNL1, PIK3R1, TM4SF4, IL11RA, ZNF557, GLS2, RUFY3, ZNF676, LTA4H, COPS7B, C20orf204, AVPR1A, ZNF628, KRTAP10-8, PLEKHG2, ZNF550, PDSS2, TMEM167A, USP5, MTR, FBXO31, SPRY3, EXTL2, GPER1, ZNF692, GPR137, ZNF283, LPO, NEUROD2, SLCO1B3, CFAP20, PIGM, CFAP73, SERBP1, RAD51B, PPP5C, LHX4, LAMTOR2, ZNF134, ZSCAN23, SLC5A12, CTDSP1, COL6A2, ANG, EGR4, GRID2, KMT2D, KCNH8, ING3, SNAPC4, HNRNPL, PKP1, FRG2B, ELAVL2, PPFIA3, H2AC25, SSBP2, RNF169, CCDC18, TIMM13, RMP64, RRP15, CCAR2, MCC, PDE3A, ZNF124, ZNF596, GLT6D1, BMS1, STPG2, PPP1R8, HSD11B1L, PRELID3B, RAD9B, MAP3K4, ANAPC5, LGR6, TBC1D26, TCF20, KCTD5, SYCE2, RNF13, ZNF839, LCE5A, RPL31, UTP11, NUP42, GP1BB, MEPCE, ZMYM6, NXPH1, DCP1A, GJA5, ANK1, PADI4, SCARF2, FEM1A, GNB4, SLC25A10, GHDC, SLC27A2, SFRP4, ZG16, CLEC2A, DPP9, TRIM71, H2BC17, KASH5, RBBP5, ODF1, NEK3, PDE4B, CFAP126, RPN1, CD46, SRPRB, KCNJ11, HMGN3, DDX47, RTN3, NFYC, RGS18, NACA, PFN3, TTC33, HSPB1

Column: elife-53600-supp2.xlsx-annotated_MEIS1_in_B13ko-M1-Gene_Name
Genes (1164): SLCO1B3, METTL25B, KMT5B, HOXA6, OPA1, BOLA3, SFSWAP, CBS, GALR2, C1QTNF12, KCTD2, MLLT1, ZMYM6, ZMAT3, ZFYVE27, FCRLB, FBXO31, FDPS, KCNF1, C19orf53, GHR, FOXO3B, SDHAF3, ZNF384, MNT, PEX5, RFC1, STT3B, HSD17B12, ZNF473, RGS5, STK38L, HPSE2, ABHD2, CLEC2A, SNTG1, ZNF77, SLC8A2, C8orf33, FRMD4B, EIF2D, HTR3B, CEP295, TMEM126B, ZNF708, ALDOA, RNF187, DENND5B, GPD1L, TOR1AIP1, TMEM70, NBPF9, CHRNA9, GK5, PLLP, LRTM2, NRF1, NUDCD3, TBC1D19, PFKFB2, SNTB1, THAP12, ARRDC3, SIAH3, MKLN1, COXFA4L2, SCGB2A1, ACSL3, ACAD9, ZNF786, HSPE1, SUMO2, TSSC4, ZFP90, SGF29, DDX60, CHIT1, ANKRD7, SACK1A, IER3IP1, CFAP20, DBNDD2, GUCY1A2, PRMT2IP, GRID2, CAPN2, UQCC4, BAGE, CLDN4, KCNH2, PPIAL4F, MED4, TRIM8, CNBD1, VTA1, NBPF20, ABCG2, MEST, KPNA2, ADGRL4, CEBPD, NCOA7, PTBP3, ACOT13, FUT8, ADGRL2, NDUFS7, ATG5, CLTC, MYG1, ARHGAP6, TXNL4A, BBOX1, DCAF8, ARL6, ZNF839, SPOP, RFLNB, MUC20, RERE, CFAP126, B3GNT5, SIRAL1, DEGS2, HSPB1, UCKL1, SLC16A7, CD46, SETDB1, RFC3, PI4K2B, SEMA6A, CCNJ, TMEM222, CENPS-CORT, SEC14L1, MEF2D, TFAP2A, CLIC3, PLCXD1, H2BC17, SRPRB, GALT, AAAS, GPR37, FGFRL1, TUBA1A, ZFP30, RUFY3, EIF3K, FOXP1, ALG12, RAB37, ZNF280D, ZNF695, ZSCAN23, FAM117B, ACTL8, B4GALNT4, DGKH, FLRT2, BRF2, MRPL3, RNF182, FCGR3A, TMEM242, RPS6KC1, KCNJ11, C9orf43, ROR2, PRMT8, TBC1D26, ZNF596, ERC1, EGR4, ZNF283, LGR5, PRMT2, UBAC2, TSKS, DPP9, ZCCHC7, TACR3, SLC33A1, NAALADL2, IPO8, DCUN1D4, HOPX, CHD9, TRIM59, SPINK14, CITED2, BOLA1, NBPF14, FAM111A, RUBCNL, H3C13, FOXK1, POM121L2, ZNF687, RAD52, SYCE2, HYLS1, MATK, KLHL1, BANK1, TSTD1, CALCOCO1, SFT2D2, RASD2, MYBPC3, H2AC21, RGS21, PMVK, ALG3, LRATD1, ZNF407, GPRIN1, PODXL2, FCMR, SRD5A2, NKX2-2, KCP, GJD3, MIA3, SAP25, PEX7, BMPER, GTF3C3, PADI4, FBXL13, PSD, FAAH, HPCAL1, ATR, KCNJ9, FEM1A, WDR36, HSD17B6, HNRNPL, H3C2, TRIM71, ADAMTSL5, XRCC2, EEIG1, BRINP3, H2BC21, CPT2, RPS26, GABARAP, PDC, TOMM40, TMEM101, XKR9, ALCAM, ZNF92, RTN3, TAF7, KCND2, P2RY1, TAFA2, GADD45G, NT5C3A, RGS14, GCHFR, MAP3K11, PLEKHG7, SRPK1, PLA2G4F, SLCO5A1, EXO5, GTF3C5, PPP5C, SYPL2, HDHD5, ZNF124, SEH1L, LOC102724652, DUSP29, SLC6A3, POC1B, ZNF436, GALR1, B4GALNT3, SDR42E1, PSMD6, EPHB1, ZNF594, DCBLD2, HPSE, PSMD14, LRBA, WNT11, ZNF395, UNC13B, PPP1R12A, ZNF707, KCNJ18, NTN4, NINL, BHLHE41, CLDN12, H2BC26, EDAR, KLHL31, SUSD5, PROS1, YJU2B, CIART, ZNF143, TM4SF4, CCL28, ROPN1B, RNASE12, ZNF174, SAXO5, CYP2F1, H2AC20, MIS18BP1, PABPC4L, LIMCH1, CYP2R1, HFM1, CHCT1, SSR3, RAI14, H4C14, CREBL2, MEIOC, FRG2B, EMB, LYPD8, STAG3, TMEM243, B3GALNT1, ODF1, INSR, INSM1, BCL6, SLC19A2, POLD3, FBXL4, RNF169, TRIM2, ZNF799, C1orf159, ATG10, PCNX1, ITPR2, ZNF564, SERPINF2, AEBP2, ZNF3, COMMD5, ACOT2, CHD6, HSPA6, SEMA6D, TOMM20, GAS2L3, H3C15, MORF4L1, TUBA1B, TJP3, SRRM3, TRAPPC2L, UCHL1, ZNF268, MAP3K4, ZNF763, RNF130, SMCO1, SLC22A31, RXRA, RMP64, CCDC149, CTDSP1, TEX14, HOXA9, PSMD11, SCNM1, CRCP, F13B, SEC23A, ACP6, ATL3, EBLN1, TSKU, BEND3, PCDHGC3, SNRPE, FAM229A, CCNL1, SLC5A12, ALOXE3, KDM3A, MAF, TRIM7, PLEKHG2, RPS7, SYT4, DYSF, RFT1, CHST3, DSC1, LTB4R, PPM1H, TRIM24, RIMBP3, NACA, ARHGAP45, DBF4, PHIP, TMEM216, GNG4, ATP2A1, LAMTOR2, RTN2, C1orf21, PIK3CB, UBE2I, ZNF556, SCGB1C2, CCNY, TSPYL2, DUSP6, SMARCD2, MILR1, IFNGR2, RAB3A, PPP1R8, ELOVL3, MAPKAP1, CYB5R4, FAM153A, PDE8A, COPS7A, LCN8, ASNS, ARSA, WDR74, CALD1, CNTN1, ZNF26, GALNT9, NUFIP1, HMGN3, HERC6, ELAVL2, ATAD2, DERA, PER3, CUX1, CTNNA3, MRPL51, DDX59, TGFB1I1, TECRL, UBE2L3, FAM227B, LHX4, C2CD5, ESYT3, PTMA, AGTR1, SNAPC4, ANKRD50, CNTNAP2, POMK, GNGT2, MVK, TAS1R3, KBTBD7, ALG10B, SPACDR, FBN2, NXPH1, PLEKHM3, MPZL1, RAP1GAP, CD2, PSAP, CCDC177, CNGA3, TMEM89, DDX56, ISY1, CIZ1, EEF2K, IL11RA, ZNF728, TMTC2, C10orf88, TRHR, ADAR, TSPAN5, EXTL2, ASIC3, IQUB, NINJ2, KLK3, UHRF2, GPR84, POGK, ODF2L, ETFBKMT, RPN1, TMPRSS12, TMEM229B, COQ8A, MDM4, STPG2, TTLL1, WDR24, SNX19, NSUN5, RASSF3, ARL4A, FEZF1, VPS37B, SUGCT, CMAS, PAFAH2, RPP25, ACOD1, SAMD13, H4C8, ZNF669, ZC3H11A, TARBP2, NABP2, BICD1, SLC9A1, NPAS4, ACO1, KASH5, RUVBL1, MEX3B, CCDC85C, SHC4, SLC27A2, ZNF8, ZWINT, PRCC, MAML3, MTR, GABARAPL1, NOC3L, MALSU1, UBC, ZNF140, ZNF208, OSGIN1, EFNA3, ZBTB11, UTP11, ANK1, TIPRL, OR2B2, ERI1, ADSS2, MRPL36, ASCC2, CARTPT, RTTN, OXR1, MTERF1, DESI2, ANG, EOMES, DLG2, H2AC19, WWTR1, FOXP2, TOMM70, CDH7, EVX2, PLXDC1, ZFP36L1, RPS20, GALNT2, SFRP4, SEMA3D, EEF1A1, KCNMA1, FAM161A, XXYLT1, IGF1, CCR10, SIM1, SRP9, NWD2, GSK3B, TSPO, ZBED8L, LTA4H, SPAG16, ULBP1, ZPBP, PIAS1, RTL10, FOSL2, NUDT12, PDE3A, SLC16A10, ADRB3, DDX47, TOP3B, ZNF676, ZNF804A, POU3F2, IGFBP3, MEPCE, GLCCI1, UCHL5, NEK3, RGS18, ZFP64, CRBN, MBLAC2, RCOR3, CNIH1, DCT, AHCTF1, MCMDC2, RRP15, KITLG, STXBP5L, KNL1, ZNF670, CDK18, TTYH2, ZNF112, CDC73, RNF2, ABTB3, NRIP1, KCNH8, MAP2K3, SEC11C, ZNF837, SMARCC2, C20orf204, GLI1, NUP42, TPCN1, TFDP1, PRKAR1B, KIF26B, RAD51B, NEXMIF, CEP72, GZMM, PTGER4, TIA1, MUC12, EDF1, LTBP2, SEM1, HES7, SCAF11, LRP3, CBLN2, DCP1A, PAX4, ATP5MJ, DSTYK, ADGRL1, TLE2, TULP3, ZNF354C, RC3H2, GLS2, HJV, TCHH, DNM3, OR6S1, TTC8, CHCHD3, DUX4, LCE5A, WDPCP, KCTD1, IL17REL, KHDRBS2, ALKBH3, EDEM3, PCLO, THEM4, GUK1, TSFM, GBA1, PRKD1, TCF20, EFCC1, HLTF, NOSIP, TUG1, PPIAL4D, TRIM55, PGRMC2, PPA2, KIAA1549, PXN, ING3, ZNF75A, DHX40, CACNA1C, ZNF341, TMED1, COMMD2, CYTL1, SLC25A10, NOL4, DRAXIN, SPON1, COBL, H2BC13, TFAP2B, ZMIZ2, QSOX1, DPM3, HAPLN2, ALOX5AP, PPP6R3, CCND1, FAM133B, MOV10L1, PEX1, MCC, ZCCHC4, MAX, ANHX, VDR, CCDC90B, ACBD6, PCBP2, GRM3, STK31, PPFIA3, ALDH1L1, AIP, LIG1, RNF212, SPEN, POLR3E, FAM111B, SPHK2, SPINDOC, CWH43, CYCS, TGFB2, MAFB, BSDC1, EXD1, TUT7, NOP10, CYB561A3, ERVMER34-1, RHOT1, HOXA7, AGBL5, LAG3, H2AC25, NDFIP2, GJA5, TTC33, MBNL1, SLC39A1, FBN1, MRPL24, EVX1, NOTCH2, TMEM41A, POLE4, RBM34, FOSB, DRC8, PISD, ZNF550, CCDC126, SYT2, SDR9C7, EHMT1, FAM193B, IMPG2, WWOX, CEP83, ETAA1, ZNF692, FCGR2A, PPIAL4G, TRIM36, H4C15, MYH11, COA7, PDE4B, LEMD3, ZKSCAN1, RBBP8NL, OR2V1, SCARF2, STRN, C12orf57, CNST, NPL, WFIKKN1, PLA2G1B, AKAP6, FRMD1, FBRSL1, MED23, ATP8B2, EIF2B3, FGF9, COXFA4, TRIP4, PLEKHG4B, PKP1, SULF1, NLGN1, CLIP4, ZFR2, AMN1, USP5, PIGM, GLT6D1, UNC5C, ROBO1, SPATA31D1, USP30, DEPP1, PRR15, ZNF746, UBE3D, MORN3, FBXO34, ZSCAN25, FOXK2, FKTN, BRSK2, MICALL2, EIF4E, IKZF3, GET4, ZNF730, SLC47A1, RBBP5, BUD31, NDUFS3, RHOH, RPL39L, RGL1, EIF5A2, SERINC2, TOMM22, MIPOL1, GPC5, HIF3A, H2AC18, ATXN7L1, RAD9B, ZG16, CLPB, UGT8, TUBB8, RRP1, CFAP73, ARK2C, EIF4A2, FBXW11, FHIP1A, NUP37, NFYC, CDK13, RPL6, CDIP1, MTMR9, NTRK1, CUL4A, MYT1L, KRR1, RPS13, SNX32, WDR45B, MGA, PARP14, CKLF, RGS16, GPR27, DNAH14, PDE4D, SH2D3C, SYTL1, PAK2, SSBP2, NOP53, ILF2, FGD3, PRELID3B, CIT, NHLRC1, KMT2A, DUSP4, AP1M1, LUC7L3, RGS12, ZNF595, KAT7, NDUFA12, OTOL1, TXNRD1, KCTD5, RIMBP3B, ARHGAP31, CEP41, KRTAP10-8, BMS1, KLF9, RNF103, SCGB1C1, PLN, CARS2, TBCE, NFIX, L3HYPDH, ARID1A, GBE1, LY6K, CISD2, COX16, AVPR1A, METTL26, LUC7L2, ATF7IP, SIX1, ZNF510, CASZ1, ATF7IP2, TACR1, ATP5MF, INPP4B, ZG16B, KCNC3, CENPF, TIMM13, C14orf93, ACVR2B, CACNA1E, GSTP1, PRSS16, TIMMDC1, SLC7A6OS, TBX3, SPRY3, STOM, BCAS4, ZNF557, BDH1, GSPT1, SHH, ZNF221, ACTL7B, KLHL12, OPRD1, LDHD, HTR1F, LRMDA, ID1, ZNF180, PFN3, PIK3R1, UNK, RALYL, ABCB8, MAP4K3, WDFY2, NOS3, NPM1, EPYC, RPL31, ZFP3, TMEM79, PLPP2, PRSS22, LIPG, PIRT, CBY3, ATG101, STX16, WDR53, HNF4G, CFHR3, PDE4A, KMT2D, ZNF628, MTF2, NNMT, CDYL2, ZNF134, TRIM44, OR1F1, IZUMO3, ZNF184, ZNF12, MYL5, PSMD8, CYP51A1, SMC1B, LASP1, KLHL20, ALKBH2, STEAP1B, TMEM248, NR1H2, RFX7, NEUROD2, GHDC, DMRT3, MFSD1, DCAF4L2, POLR2J3, GABPB2, LPCAT1, PARD6G, NPPC, HSPB6, ANKRD62, GNB4, ATF1, FZD6, ATP5F1B, SURF6, H3C14, NEK7, KHSRP, NBPF15, ZBTB45, PCYT1A, POLE2, TOB1, COL6A2, SLC25A24, VPS51, GPR137, SEMA3A, TMEM130, PGBD2, COL6A3, CTNND2, RIIAD1, SHF, TRAPPC8, KCTD10, CHRM3, ESRRG, MLXIP, MGST3, BRD1, KCNK9, FAM3C, KLHL24, LRCOL1, FUCA2, TMEM106C, OSBPL10, DLL3, MTHFD1L, IGSF8, TIMM17A, PPIAL4C, HNRNPU, CCL24, OMA1, ZNF333, USP40, CNIH3, LRRC27, PRDM1, IPMK, EHF, LGR6, CHRM2, ATOH7, XRN1, AP3M2, ALG10, ZFP36, B4GALNT1, GPER1, ING4, IL36B, SMYD3, BMP6, COPS7B, COL21A1, PEX5L, BOD1, ILDR1, ZW10, ZNF331, AP2S1, TCERG1, STARD3NL, FGL2, RNF6, TMEM80, TLE3, COA6, SIX5, LBH, SERBP1, HHIPL2, LPO, ZNF627, COX6A1, CWC22, SERP1, SPATA45, SCAND1, CCAR2, C21orf91, GP1BB, ECE1, BTBD8, KLK15, THAP5, CCDC18, NKX2-3, HSD11B1L, HCN1, BTN3A2, DOCK1, NPRL2, GSR, RNF13, SLC35D1, ARMH3, KRT8, SLC44A5, LOC389831, MECOM, TMEM167A, RASAL1, OR4D9, BCL2, BIRC5, ANAPC5, RANBP17, SV2C, HMGN4, FOXN4, CLTCL1, DIABLO, LMNB1, PDSS2, ZNF804B, KCNN2, BCAR3, ARF1, HEATR5A, ANO3, SGMS2, ZNF562

Column: elife-53600-supp5.xlsx-157_key_genes-SYMBOL
Caption: be expected to be critical mediators of MEIS1–HOXB13-mediated tumor suppression. The resulting 157 DEGs (**Supplementary file 5**)  DEGs that are direct targets of MEIS1 only when HOXB13 is present, Related to Figure 5.Overlap of DEGs between LV-MEIS1 and control cells with ChIP-seq targets from both HOXB13ko and HOXB13ko-LV-MEIS1 cells identified 157 DEGs that are targets of MEIS1 only when HOXB13 is present
Genes (147): DRAM1, CHGB, DLG5, HIVEP3, CDH2, CAMK2D, NDST4, CCDC80, ETV1, PTCH1, GPRIN3, SECTM1, KCNAB2, STXBP6, USP43, MAOA, CHD5, UGT2B4, TNNI3, LAMA3, SLC45A3, PM20D2, AMBP, PLPP1, FZD8, TOX3, MEIS1, RGS1, EDN1, MBOAT2, BMF, REPS1, IGSF3, PCDH10, PBX1, LUZP2, FLRT3, DCN, DOK6, EPHA4, TMBIM1, LIX1L, DSEL, STK39, BMPR1B, TMEM184A, ARID5A, ACOXL, COLEC12, LUM, BAHCC1, SPINK1, TMEM62, ARHGAP29, SLC22A23, SPATA13, CEP126, MESP1, CAB39L, RAB39A, SATB2, PAX2, TTLL6, LRRIQ1, MCCC2, EPHB3, MFAP2, EDN2, FYB2, SIRT6, LRRN2, NR3C2, VAV3, GPRC5A, LITAF, F5, ARSJ, KLK2, PDZRN3, SCNN1A, PRRT2, HMGCS2, SH2B2, AKTIP, NELL2, LGR4, COL26A1, ANKRD30B, IGFBP1, RHOD, UGT2B10, CCNP, HGF, ETV5, KCNJ8, ZNF385B, KRAS, POTEI, GAREM1, ANKRD30A, PTK7, CD44, TARP, TTC39B, SOSTDC1, YPEL5, SOX2, MAP1B, MGAT4C, DPYSL4, PLEKHF2, P2RX7, CDH6, ANKRD29, RELN, SLC26A3, DSCAM, ADGRG6, SIPA1L2, SORBS1, RIPOR2, GASK1B, UGT2B15, ZNF736, ADD3, KCNJ3, NPNT, SLC2A12, CLSTN2, CTTNBP2, SLITRK6, LAMB1, KDM4B, AK5, EFNA5, MAPK4, ARRB1, ZBTB16, KIAA0408, SYNPO2, EGLN3, CNTN3, ZNF558, WDR44, SDK1, FKBP5, JAK3

Column: elife-53600-supp4.xlsx-Sheet1-SYMBOL
Caption: genes (DEGs) (edgeR, fold-change >1.5 and FDR < 0.05) in CWR22Rv1-LV-MEIS1 compared to controls (**Supplementary file 4**)  All significantly differentially expressed genes between CWR22Rv1-LV-MEIS1 and control cells, Related to Figure 5.TREAT and GLM methodologies in edgeR were used to determine significantly differentially expressed genes (fold-change >±1.5, FDR < 0.05) in LV-MEIS1 vs. control cells
Genes (708): C9orf72, TMEM178B, VCX3A, HLA-DMB, PBX1, CCDC80, SIRT6, TMSB15A, SLC7A2, CCDC170, ATCAY, CHSY1, CPLX2, ETNK2, SHC2, KLC3, KCNAB2, KLK2, SH2B2, TMEM179, SPRY4, SYT5, GAREM1, CEP126, PDZD4, ALOX15, KLF12, NELL2, CHRNB2, TP53INP2, CDH6, MAT1A, ANKRD30B, EGFL7, STS, MAPK4, MANEAL, HAPLN3, ALDH3B1, EPS8L3, SLC26A3, SLC40A1, LAMB1, PGBD5, TENM2, JAK1, ETV5, AGAP2, SHANK2, APLP2, IGF2BP1, SECTM1, STMN3, FEM1A, SLCO2B1, KCNJ3, CA8, NPTX1, AMPD3, IRX5, TDRD5, UGT2B15, FKBP5, BICC1, NATD1, CCDC88C, HSPG2, PHF10, COL1A1, KCNQ4, GNE, SEMA3D, CLRN3, TNNI3, UGT2B10, GPRC5A, GSTM3, ACADL, FREM2, PCDH1, TRABD2B, TMBIM1, CAMKK1, GPLD1, LUZP2, P2RX7, AKR1C3, DTX3, GFRA1, NOTUM, CLDN4, MCTP2, LRRN1, ACO1, TMTC1, GABRA1, CAPRIN2, ZNF736, ADRA2A, NPPC, PRSS21, PXN, ADCY1, STX1A, GSTM4, ZBTB4, ANKRD24, MBOAT2, MTARC2, SAT1, PGGHG, ERBB2, ILDR2, CNTN3, SCNN1A, ADAMTS1, PCDHB15, TGFB1I1, KDM4B, USP43, PRSS23, SYT7, TESC, ANK1, KIRREL1, PTGDS, CACNG4, SH3BGRL, LRRN2, CD44, SQLE, ARRB1, MTARC1, IGF1, SNAP25, PHYHD1, CLSTN2, PITX1, TLL2, GRAMD1C, PIK3R5, REEP2, BATF3, CAMK2D, SMARCA1, PHEX, LGR4, ZNF385B, BCL6B, SDC1, NKX3-1, GASK1B, BOC, NAP1L3, RGS1, DAPK1, SLC16A2, PUDP, TRIM38, ZNF641, ARID5A, STAP2, AZGP1, PALM2AKAP2, EDN1, FAM234B, SPTB, STAC, DAGLA, SPTBN4, CLSTN3, BEX4, DUSP4, TRIM2, SLC2A12, LRP8, CRLF1, NAPB, UNC13A, DUSP2, RORC, TPBGL, PTPRE, SYTL5, SLC6A3, AMER3, INHBB, TWSG1, STEAP1, MRPL46, PHYHIPL, TMEM121B, APLP1, PLTP, ANKRD30A, CPPED1, PIAS4, COLEC11, SPMIP4, PAGE1, PRSS36, IFI44L, MRPS11, NEGR1, SEMA6B, AMOTL2, MAOA, NOX5, FLRT2, KIAA0513, SYNM, GADD45G, CHRNA2, JAK3, GIPC3, LAMC3, KCNC4, PDE6B, BHLHA15, NAALADL2, NPM2, TNNT1, MMP15, ARHGAP29, AMN, SPATA13, PRKX, KCNN2, SLC16A14, AUTS2, PWWP3B, DOCK4, LINGO1, PRKACB, AFAP1, GALNT6, CEACAM19, MXRA7, VSTM2L, IL1R2, AQP3, MMP24, DOK6, COL26A1, ADGRG6, SLC9A2, GNG4, NFATC1, NTNG2, DLGAP3, AKTIP, SPATA6, ARL1, SOHLH2, ADD3, DSC2, COL6A2, LINGO4, UGT2B4, MALL, FAM178B, MEIS1, EFNA5, PRMT2IP, ATP2A3, CCNP, ST8SIA6, EMP1, ABCG2, OVOL1, ARSJ, MYO7A, PTGER4, CNNM1, EPN3, TLNRD1, FEZ1, DRAM1, SAMD4A, VAV3, SLC6A11, ZNF703, IDH2, TRMT9B, ALB, GABARAPL1, CHGB, FOXN4, RHOBTB1, CHST13, KCNQ1, MAP1B, VWA2, LRRK1, RBM11, CTNND2, FAM43A, TRIM36, MOB3B, ITGA1, MOXD1, HSPB8, AFAP1L1, PELI2, TUBA3D, NRP1, MAN1C1, SCG3, DNAAF3, ITGB4, NECTIN4, SPEG, PPP2R5B, NCKAP5L, FLNC, FLRT3, CALML4, GBP1, PLK2, ARHGEF25, PDE4D, NPNT, LITAF, DCN, ZBTB18, THSD4, WDR44, SH2D2A, PAX2, GRIP1, KBTBD11, UNC5A, SLC45A3, ESRRB, RELN, KLF9, DDC, MCF2L, KREMEN1, HDAC11, NDST4, ACOXL, SORBS1, B3GNT5, SYNPO2, IL1R1, SLFN13, SALL2, SEC11A, BMP6, FAM169A, VIM, CHN2, NRCAM, MINAR1, IFIT2, KAZN, BAHCC1, EGLN3, SPINK1, AOX1, PTGER3, ACTL8, LRP1, ZNF835, MYO1A, BMX, POTEI, YPEL2, ALPK3, GRIP2, CDH2, EMID1, KCNT1, KRAS, PDZRN3, PHF21B, FAM81A, ZNF813, PNMA2, RSPH3, SEMA3F, MCCC2, SOX2, SLITRK4, CADM2, SLC7A5, NMNAT2, VGF, EFHD1, ZFP36L1, CNTN1, ADGRG1, SDK1, ANTXR1, ITPR2, LPL, ADAP1, PLEK2, ENHO, PSD, UNC5C, MATK, ARHGEF38, CLDN1, SLC68A1, NPY2R, GNPTAB, SCRN1, NT5E, GMPR, TMEM171, IGFBP1, RHOBTB3, TMEM184A, PRRT2, MEX3B, STK39, ABRACL, IKZF3, ABTB1, HEBP2, PIK3AP1, ADGRL3, REPS1, LPCAT2, TM6SF2, PPP1R3B, PLSCR4, ACSL1, DPYSL3, DNAH2, WWC2, ATL1, LRRIQ1, STXBP6, STEAP2, PTPRN2, RPRML, FYB2, TMEM62, CYB5R2, MRPL54, BMPR1B, FADS2, KIF26A, SCAMP5, TUBB3, OPTN, DZIP1L, IGF1R, CABP4, LONRF2, C5, ENOX1, PRR15, FCGRT, CD59, ANKRD34A, SLC19A2, ANXA6, DIO2, SEMA4B, DDN, EIF4EBP1, TJP3, PCOLCE, HBA2, LAD1, IGSF3, FCHSD1, COLEC12, DLG5, SPOCK1, PTGES, P2RX5, ANKRD13B, MAGEA11, NDST3, HLX, AMBP, KCNJ9, CYP4F22, MAPT, CAMK2B, HOXD9, CYP46A1, LGI3, GAL, DSCAM, KIAA0408, APBA3, UGT2B17, REEP1, SYP, HOXA11, MFAP2, SLFN11, ZNF716, MAGED4, GGT1, SRRM4, SIPA1L2, CD109, BNIP3, NIBAN1, FAM111A, LTBP1, ARL10, PTCH1, ARNT2, SOX11, SEMA7A, BEX5, PODXL2, SLITRK6, HENMT1, COL9A3, DDIT4L, LUM, HFM1, SYNE1, CACNA1G, SELENOS, HAPLN2, SOD3, KCNQ2, ELF5, ARK2C, TTYH2, CPAMD8, TRIM47, H2AC11, CAPN5, RHOD, TLX1, ITGA5, FAM174B, GCK, PARM1, NID1, DGKE, KIF5C, EPHX4, PTCH2, IGFBP3, GDAP1, CAMKV, HYAL1, RAB3B, SLC6A17, FOXG1, RIPOR2, CNN3, CHRM4, ITPRID2, CCDC85A, KISS1R, PRRX2, GRID2, ABCC11, CHPT1, MESP1, CLIC4, DPYSL4, IFIT1, ZBTB16, PKP1, LAMA3, WLS, GPRIN3, AP3B2, EFCC1, DAPK3, GALNT12, PPP2R3A, TMEM45B, SATB2, CDH23, FZD8, PTK7, CPNE4, AK5, EPB41L2, PCDHB5, ZSCAN18, MBP, PM20D2, CALCB, ASB9, CR2, TRPC1, CATSPERQ, KCNA6, NUCB2, NR3C2, CIDEB, MID1, F5, ZMIZ1, LIX1L, ADAMTSL5, HMGCS2, HIVEP3, TOX3, DACT3, S100A6, IMP3, PDIA5, TMEM266, ACOT2, SLC22A3, DNAH10, NDRG1, PARVB, DSEL, TNFAIP2, UNC5B, SEZ6, GSTM2, MAFB, EDN2, RAB39A, MIA3, SLITRK3, CDC42EP1, DMRT1, PCDHGB7, CELSR3, LHFPL6, DMBX1, ANKRD29, PLA2G4F, FAM13C, YPEL3, TTC39B, TMEM145, DKK1, NFIX, HECA, EFNB3, HGF, DCPH1, NAT16, GPER1, SEMA3E, GNA14, TGFA, ZNF558, PLPP1, CTTNBP2, SMPD3, CXXC4, NPR3, SMOC1, SLC35D1, IFI6, PLCB2, TARP, SYCP3, MGAT5B, SLC22A23, EBF4, EPHB3, TMEM59L, PDGFRB, KCNJ8, SLC1A1, YPEL5, C2orf72, BMF, GJB1, CAB39L, CDON, PCDHA10, CROCC2, PROS1, STXBP5L, SCD, CHD5, SOSTDC1, ODAD2, ZNF592, HES2, VWA5A, CIB1, RND2, CCNO, ETV1, NLRP6, ELOVL2, GABRB2, PCDH10, SYT4, ATP1A3, KLK4, TTLL6, MAN2C1, PLEKHF2, PHLDB2, KLF15, RPP25, MGAT4C, ACOT4, SEPTIN10, EPHA4, LDLRAD4, SEMA4A
